Paper: PMC7703903 (part 1 of 2)
Source: Rummagene, which extracts columns of genes from supplementary tables. Genes are given as human symbols even where the study used another organism, and not in the table's order.

Column: pone.0239189.s001.xlsx-predix4PCTWAS_combined379_1Mgwa-ENSGID
Caption: and TWAS/FUSION meta-analyses (HMP.TWAS, OMNIBUS.TWAS), giving a combined candidate list of 379 unique genes (**S1 File**)  (XLSX)  Click here for additional data file
Genes (274): A4GALT, ADAM9, ADD3, ADPRH, AGER, AHRR, AK8, AKR7A2, AKR7A3, AMBP, AP1S1, APOC2, ARFGAP3, ARID3C, ARL3, ARVCF, ATP5F1C, ATP6V0D2, ATXN1, AUNIP, AXDND1, AZU1, BBLN, BIK, BOLA2, BPIFA1, BPIFB1, BRD9, BSCL2, BTNL2, C12orf43, C1QTNF5, C1orf87, C2, C22orf39, C4orf33, C6orf15, C6orf47, CAAP1, CALHM6, CASTOR1, CCDC127, CCT6A, CD302, CDC50B, CDSN, CEACAM6, CEP120, CEP72, CFH, CHLSN, CHP2, CILK1, CLIC6, CNTD1, COL10A1, CPD, CTRC, CUX2, CYP21A2, CYREN, DDAH2, DDX39B, DDX60, DESI1, DGCR6, DGCR8, DIPK1B, DIS3L2, DISP3, DNAAF5, DNAJB7, DNMT3B, DOT1L, DSE, DUSP19, EBLN2, EFNB3, ELAVL2, ERFL, ESD, EXOC3, F11, FADS3, FGF20, FKBPL, FOXP2, FRG1, FRK, FRMPD1, FRZB, GAN, GAS2L3, GLTP, GNA12, GOSR1, GPBP1, GSTA4, GUCA1A, HDHD2, HIC2, HIGD2A, HLA-B, HLA-DQA1, HLA-DQA2, HLA-DQB1, HLA-DQB2, HLA-DRA, HLA-DRB1, HRK, HSPB3, IER3IP1, IFFO2, IFT74, IGSF5, INHBE, INSC, ITM2C, JAZF1, JMJD6, KCNT2, KIDINS220, LCN2, LDLRAP1, LRRC14B, LUC7L2, LY6G6C, MAP3K21, MAST3, MED19, MET, METAP2, MEX3C, MICOS13, MKNK2, MMAA, MME, MOV10L1, MPP3, MROH7, MTFMT, MTFR1L, MTG1, MUC20, MUC4, MXRA7, MYCL, MYL4, MYO3B, MYRF, NCBP2AS2, NCOA3, NDC1, NDUFAF6, NFAM1, NIPSNAP2, NKX2-6, NOTCH4, NPY1R, NPY5R, NR2C1, NRF1, NRIP1, NT5DC1, NUBP1, OAF, OASL, OR6K3, ORMDL3, OSBPL10, OSTN, OXGR1, PACSIN2, PAQR7, PDHX, PDLIM3, PIAS2, PIGO, PIK3R2, PKIB, PLA2R1, PLEKHF2, PLEKHG4B, PNLIPRP3, POC5, PPDPFL, PPFIA4, PPP1R3A, PRG2, PRKCB, PROM1, PRRT1, PUS10, RAC2, RASSF3, RHBDD2, RORC, RPRML, SCGB2A2, SCRN2, SDHA, SELENON, SELENOT, SERINC1, SERP1, SERPINE2, SLC39A8, SLC3A2, SLC43A1, SLC66A1, SLC6A12, SLC71A2, SLC9A3, SLFN13, SLITRK3, SMAD4, SMTNL1, SOAT1, SPACA9, SPARC, SPATC1L, SPG21, SPMIP2, STC2, STMN1, TAPT1, TARS2, TDRKH, TFCP2, TFRC, THRB, TIMM10, TLCD3A, TMA7, TMEM106B, TMEM140, TMEM179, TMEM203, TMEM223, TMEM238L, TMEM255B, TMPRSS6, TMT1A, TNK2, TPPP, TRAPPC2L, TREX1, TRIP13, TSPYL4, TTC22, TTC4, UBE2Z, UFD1, UNC13A, VAV3, VAX2, VILL, VSIR, WDR76, XXYLT1, YTHDF2, ZBTB6, ZDHHC11, ZDHHC11B, ZFP36L2, ZNF282, ZNF404, ZNF443, ZNF544, ZNF709, ZNF713, ZNF860, ZSWIM3, ZYX

Column: pone.0239189.s001.xlsx-predix4PCTWAS_combined379_1Mgwa-GENE
Caption: and TWAS/FUSION meta-analyses (HMP.TWAS, OMNIBUS.TWAS), giving a combined candidate list of 379 unique genes (**S1 File**)  (XLSX)  Click here for additional data file
Genes (278): A4GALT, AATF, ADAM9, ADD3, ADPRH, AGER, AHRR, AK8, AKR7A2, AKR7A3, AMBP, AP1S1, APOC2, ARFGAP3, ARID3C, ARL3, ARVCF, ATP5F1C, ATP6V0D2, ATXN1, AUNIP, AXDND1, AZU1, BBLN, BIK, BOLA2, BPIFA1, BPIFB1, BRD9, BSCL2, BTNL2, C12orf43, C1QTNF5, C1orf87, C2, C22orf39, C4orf33, C6orf15, C6orf47, CAAP1, CALHM6, CASTOR1, CCDC127, CCT6A, CD302, CDC50B, CDSN, CEACAM6, CEP120, CEP72, CFH, CHLSN, CHP2, CILK1, CLIC6, CNTD1, COL10A1, CPD, CTRC, CUX2, CYP21A2, CYREN, DDAH2, DDX39B, DDX60, DESI1, DGCR6, DGCR8, DHRS11, DIPK1B, DIS3L2, DISP3, DNAAF5, DNAJB7, DNMT3B, DOT1L, DSE, DUSP19, EBLN2, EFNB3, ELAVL2, ESD, EXOC3, F11, FADS3, FGF20, FKBPL, FMC1-LUC7L2, FOXP2, FRG1, FRK, FRMPD1, FRZB, GAN, GAS2L3, GLTP, GNA12, GOSR1, GPBP1, GSTA4, GUCA1A, HDHD2, HEATR9, HIC2, HIGD2A, HLA-B, HLA-DQA1, HLA-DQA2, HLA-DQB1, HLA-DQB2, HLA-DRA, HLA-DRB1, HRK, HSPB3, IER3IP1, IFFO2, IFT74, IGSF5, INHBE, INSC, ITM2C, JAZF1, JMJD6, KCNT2, KIDINS220, LCN2, LDLRAP1, LRRC14B, LY6G6C, MAP3K21, MAST3, MED19, MET, METAP2, MEX3C, MICOS13, MKNK2, MMAA, MME, MOV10L1, MPP3, MROH7, MTFMT, MTFR1L, MTG1, MUC20, MUC4, MXRA7, MYCL, MYL4, MYO19, MYO3B, MYRF, NCBP2AS2, NCOA3, NDC1, NDUFAF6, NFAM1, NIPSNAP2, NKX2-6, NOTCH4, NPY1R, NPY5R, NR2C1, NRF1, NRIP1, NT5DC1, NUBP1, OAF, OASL, OR6K3, ORMDL3, OSBPL10, OSTN, OXGR1, PACSIN2, PAQR7, PDHX, PDLIM3, PIAS2, PIGO, PIGW, PIK3R2, PKIB, PLA2R1, PLEKHF2, PLEKHG4B, PNLIPRP3, POC5, PPDPFL, PPFIA4, PPP1R3A, PRG2, PRKCB, PROM1, PRRT1, PUS10, RAC2, RASSF3, RHBDD2, RORC, RPRML, SCGB2A2, SCRN2, SDHA, SELENON, SELENOT, SERINC1, SERP1, SERPINE2, SLC39A8, SLC3A2, SLC43A1, SLC66A1, SLC6A12, SLC71A2, SLC9A3, SLFN13, SLITRK3, SMAD4, SMTNL1, SOAT1, SPACA9, SPARC, SPATC1L, SPG21, SPMIP2, STC2, STMN1, TAPT1, TARS2, TDRKH, TFCP2, TFRC, THRB, TIMM10, TLCD3A, TMA7, TMEM106B, TMEM140, TMEM179, TMEM203, TMEM223, TMEM238L, TMEM255B, TMPRSS6, TMT1A, TNK2, TPPP, TRAPPC2L, TREX1, TRIP13, TSPYL4, TTC22, TTC4, UBE2Z, UFD1, UNC13A, VAV3, VAX2, VILL, VSIR, WDR76, XXYLT1, YTHDF2, ZBTB6, ZDHHC11, ZDHHC11B, ZFP36L2, ZNF282, ZNF404, ZNF443, ZNF544, ZNF709, ZNF713, ZNF860, ZSWIM3, ZYX

Column: pone.0239189.s004.docx-2-Gene
Caption: utilized in the modeling, and the modeling procedures are described in S1 Methods in **S4 File**  (DOCX)  Click here for additional data file
Genes (24): APOC2, ARFGAP3, ATP6V0E2, C22orf39, DESI1, DNAAF5, EDEM3, EXOC3, HLA-DQA1, HLA-DQA2, HLA-DQB1, HLA-DQB2, HLA-DRB1, IBTK, LDLRAP1, MXRA7, MYPN, NAXE, ORMDL3, SLC6A12, SMTNL1, TDRKH, TMPRSS6, ZDHHC11B

Column: pone.0239189.s004.docx-3-Gene
Caption: utilized in the modeling, and the modeling procedures are described in S1 Methods in **S4 File**  (DOCX)  Click here for additional data file
Genes (24): ANTKMT, ARFGAP3, BMI1, BPIFA1, CFHR4, DOCK9, ENTPD2, FANCG, GLRX, GOLGA8Q, HLA-DQA1, HLA-DQA2, HLA-DQB1, HLA-DRB1, HRCT1, HSF2, KRT31, MUC20, NDUFA3, PPDPFL, SCIN, SEPTIN3, STRA6, ZNF526

Column: pone.0239189.s002.xlsx-gwasImpute2_ns132_grch38ens90b1-ENSG_ID
Caption: among the bias-corrected training set, compared to the standard protocol that predicted 2,881 genes (**S2 File**)  (XLSX)  Click here for additional data file
Genes (1854): A3GALT2, AASDH, ABAT, ABCA12, ABCA7, ABCC3, ABHD12B, ABHD14A, ABHD14B, ABHD4, ABI3BP, ABL2, ABLIM3, ABTB3, ACAA2, ACADM, ACAT1, ACCS, ACKR3, ACOT1, ACOT4, ACOX1, ACP5, ACP6, ACSF2, ACSM1, ACSM3, ACTA2, ACVR1B, ADAM15, ADAM32, ADAMTS1, ADAMTS13, ADAMTS19, ADAMTS3, ADAMTS9, ADAMTSL1, ADAMTSL3, ADARB2, ADAT1, ADCY10, ADCY3, ADCY6, ADGRD1, ADGRF1, ADH1A, ADH1C, ADH4, ADH6, ADHFE1, ADO, ADRA2A, ADSS2, AEN, AFAP1L1, AFAP1L2, AFG2B, AGAP9, AGPAT2, AHNAK2, AICDA, AIF1L, AK1, AK5, AKAP3, AKAP9, AKR1B15, AKR1C1, AKR1C2, ALB, ALCAM, ALDH1A2, ALDH2, ALDH8A1, ALG1L2, ALPK3, ALPP, AMACR, AMBN, AMDHD1, AMTN, ANKDD1A, ANKDD1B, ANKMY1, ANKRD22, ANKRD24, ANKRD30BL, ANKRD34C, ANKRD36, ANKRD36B, ANKRD44, ANKRD62, ANKRD7, ANKRD9, ANLN, ANO5, ANTKMT, ANXA5, AOAH, AOC1, AOPEP, AP3B2, AP3M1, AP3S2, APBA2, APIP, APOBEC3A, APOBEC3B, APOE, APOL4, APOL6, AQP2, AQP5, ARAP3, ARFGAP3, ARGLU1, ARHGAP25, ARHGAP28, ARHGAP29, ARHGAP40, ARHGEF19, ARHGEF25, ARHGEF26, ARHGEF39, ARID5B, ARL14EP, ARL16, ARL17B, ARL3, ARMC1, ARTN, ASCC1, ASNS, ASXL3, ATCAY, ATF6B, ATF7, ATF7IP2, ATIC, ATP12A, ATP13A2, ATP13A4, ATP13A5, ATP23, ATP2A2, ATP2B4, ATP5MG, ATP6V1A, ATP8A2, ATXN7L1, AURKC, AVPR1A, AZGP1, AZIN2, B3GLCT, B4GALT4, B4GALT7, BACE2, BAIAP2, BANF1, BARD1, BBOX1, BBS1, BBS2, BCAP29, BCAR3, BCAS3, BDH2, BEGAIN, BEND6, BET1L, BKGD, BLTP3B, BMI1, BMP8B, BNIP1, BORCS5, BPIFA1, BPIFB1, BPIFC, BRD3, BRINP1, BRMS1, BTBD16, BTBD19, BTBD3, BTC, BTN3A1, BTN3A2, BTNL3, BTNL8, BUB1B, BYSL, C10orf95, C14orf39, C15orf40, C17orf75, C19orf18, C19orf33, C1GALT1, C1GALT1C1L, C1QC, C1QL3, C1QTNF4, C1orf141, C1orf232, C20orf96, C2orf76, C3, C3orf22, C3orf70, C4A, C4B, C4BPA, C4BPB, C4orf33, C5orf52, C8B, C8orf74, CA3, CACNA1I, CACNB2, CACNG4, CACUL1, CALB1, CAND2, CAPG, CAPN12, CAPN2, CAPN8, CAPN9, CARD10, CARF, CARS1, CASP8, CASTOR2, CAT, CATSPER3, CATSPERB, CBR1, CBR3, CBX8, CC2D2A, CCDC122, CCDC157, CCDC163, CCDC192, CCDC194, CCDC200, CCDC62, CCDC66, CCDC7, CCDC70, CCDC73, CCDC80, CCDC82, CCDC85B, CCDC9B, CCHCR1, CCL21, CCL24, CCNB1IP1, CCNI, CCNJL, CCSER1, CCT6B, CCT8, CD151, CD177, CD200R1, CD200R1L, CD300H, CD300LD, CD300LG, CD7, CDC16, CDC25A, CDC42SE1, CDC7, CDH19, CDH20, CDK1, CDK13, CDO1, CDR2L, CDRT4, CDT1, CDYL2, CEACAM1, CEACAM19, CEACAM7, CEBPZOS, CEL, CEND1, CENPK, CENPN, CEP131, CEP192, CEP55, CEP78, CERS4, CES2, CES5A, CFAP210, CFAP410, CFAP95, CFAP97D2, CFD, CFHR3, CFHR4, CHD9, CHI3L1, CHP1, CHPT1, CHRM3, CHRNA5, CHRNA7, CHRNG, CHST1, CHST11, CHST8, CHURC1, CIB2, CIBAR1, CIDEB, CILP, CIMIP1, CIMIP2B, CKAP2, CKB, CKMT1A, CKMT1B, CKMT2, CLCNKA, CLDN14, CLDN15, CLDN16, CLDN23, CLDN25, CLDN7, CLEC12A, CLEC18A, CLEC18C, CLEC2D, CLEC5A, CLIP3, CLPSL1, CLPTM1, CLSTN2, CLSTN3, CLTCL1, CNDP1, CNIH4, CNKSR1, CNTLN, CNTN1, COG3, COG5, COL28A1, COL2A1, COLEC11, COPG2, COPS7A, COPS9, COX7A1, CPA5, CPE, CPEB2, CPLANE1, CPLANE2, CPN2, CPNE1, CPPED1, CPS1, CPSF1, CPXM1, CRACR2A, CRAT, CREBL2, CREBZF, CRELD2, CRHR1, CROT, CRYBB2, CRYBB3, CRYBG1, CRYBG2, CRYGA, CRYL1, CRYZ, CSH1, CSH2, CSPG5, CST1, CTH, CTNNB1, CTSB, CTSE, CTSW, CTTNBP2, CUBN, CWC22, CYB5R2, CYBRD1, CYGB, CYP21A2, CYP27A1, CYP27B1, CYP27C1, CYP2D6, CYP2F1, CYP3A7-CYP3A51P, CYP4B1, CYP4F11, CYP4F12, CYP4V2, CYTH2, CYTH3, DAAM1, DAB2IP, DAGLB, DBF4, DBF4B, DBNDD1, DCAF4, DCAF7, DCHS2, DCST2, DCSTAMP, DDIT3, DDX11, DDX25, DDX42, DECR2, DEFA3, DEFB108B, DEFB121, DEFB123, DEMA1, DENND2D, DERA, DGCR6, DGKE, DHRS7, DIRAS2, DLG5, DLK1, DMPK, DMRTA1, DNAH1, DNAH8, DNAJA3, DNAJC15, DNAJC27, DNER, DNHD1, DOCK9, DOP1B, DPM1, DPP10, DPP3, DPY19L2, DPYS, DPYSL4, DRC5, DRC8, DRD2, DRICH1, DSCAM, DSG3, DST, DTD1, DUOX1, DYDC2, DYNC1I1, DYNC1I2, DYNC2I1, E2F4, E2F5, E2F8, EAF2, EBPL, ECEL1, ECHDC3, ECI1, ECM2, ECT2, EFCAB13, EFCAB14, EFEMP2, EFHB, EGF, EGR1, EHBP1, EIF2A, EIF2AK2, EIF3C, EIF3CL, EIF5AL1, ELL, ELMO1, ELMO3, ELN, ELOVL7, ELP5, EMC9, ENDOG, ENO2, ENOSF1, ENTPD2, ENTPD5, ENTPD6, EPB41, EPDR1, EPHA2, EPHB6, EPS8L2, EQTN, ERAP1, ERAP2, ERBB2, ERCC1, ERMAP, ERMN, ERP27, ERVH48-1, ESF1, ESPL1, ESPNL, ESR2, ETHE1, EVC2, EVL, EZH2, F13A1, FABP1, FABP6, FADS1, FADS2, FAHD2A, FAM117A, FAM133B, FAM149A, FAM153A, FAM163B, FAM167B, FAM171A1, FAM171B, FAM174A, FAM180A, FAM186A, FAM187A, FAM221A, FAM228B, FAM25C, FAM3B, FAM53A, FAM86B2, FANCA, FANCG, FAT2, FAT3, FBLL1, FBLN5, FBXO10, FBXO27, FBXW10, FBXW5, FBXW7, FCER1G, FCGBP, FCGR3B, FCRL6, FDPS, FER1L6, FERMT2, FES, FEZ1, FGF14, FGFR4, FGGY, FHDC1, FHIP1A, FHIT, FHL2, FHL3, FKBP1B, FLACC1, FLG, FLYWCH1, FMO5, FN3K, FNIP2, FNTB, FOXI2, FOXJ2, FOXO6, FPGS, FPGT-TNNI3K, FRA10AC1, FRAS1, FRMD1, FRMD4B, FRS2, FRY, FSCB, FSTL1, FSTL4, FTO, FUT2, FUT8, FZD4, GAA, GABRR1, GAD1, GALM, GALNTL6, GALR3, GALT, GANAB, GAPT, GATM, GBP3, GBP7, GDI2, GEN1, GGH, GGT7, GIMAP1-GIMAP5, GINM1, GLIPR1L2, GLRX, GLUL, GM2A, GMCL2, GMEB2, GMPPB, GMPR, GNB3, GNG2, GNL3, GNLY, GNPNAT1, GNPTG, GOLGA6L10, GOLGA6L24, GOLGA6L4, GOLGA8H, GOLGA8J, GOLGA8N, GOLGA8Q, GOLGA8R, GOLM1, GPAM, GPATCH4, GPLD1, GPNMB, GPR108, GPR153, GPR20, GPR63, GPX7, GRHL3, GRHPR, GRID2, GRIN1, GRIN2B, GRM2, GRXCR2, GSDMA, GSDMB, GSDMC, GSDME, GSK3B, GSTA1, GSTA3, GSTA5, GSTM1, GSTM3, GSTM4, GSTM5, GSTO2, GSTT2, GSTT2B, GTF2F2, GTF2H1, GTF2H2, GTF3C5, GTPBP10, GUCA1B, GUCY1B1, GUF1, GULP1, GUSB, GVQW3, GXYLT2, GYS1, H1-6, H2AC16, H4C4, HAAO, HABP2, HAPSTR1, HARBI1, HAUS4, HAUS8, HCST, HEATR3, HEATR4, HECW2, HELB, HELZ, HES5, HGFAC, HIBCH, HIGD2A, HIP1, HK2, HLA-C, HLA-DOB, HLA-DPA1, HLA-DQA1, HLA-DQA2, HLA-DQB1, HLA-DQB2, HLA-DRB1, HLA-DRB5, HLA-G, HLTF, HMCN2, HMGCS2, HMX1, HNRNPA1L3, HORMAD1, HORMAD2, HOXA2, HOXC4, HP, HPF1, HPR, HPX, HRCT1, HRNR, HSD17B12, HSD17B14, HSD17B3, HSD17B6, HSD3B7, HSF2, HSP90AB1, HTN3, HTR1F, HTR3B, HYAL1, HYAL4, IAH1, IAPP, IBTK, ICAM2, IDH1, IDH2, IFI27L2, IFITM3, IFITM5, IFNA16, IFNAR2-IL10RB, IFNL1, IGFALS, IGFL1, IGFL3, IGHMBP2, IGLL1, IGSF10, IGSF5, IL11RA, IL17F, IL18RAP, IL1RN, IL33, IMMP2L, IMPA1, INO80B, INPP5B, IP6K3, IPO11, IQANK1, IQCB1, IQCF3, IQGAP2, IRAG1, IRAG2, IREB2, IRF5, IRX4, IRX6, ISYNA1, ITGA2, ITGA3, ITGB3BP, ITIH2, ITPA, IVD, IVL, IZUMO1, JAKMIP3, JARID2, JPH2, JTB, KANSL2, KATNAL2, KCNA6, KCNAB1, KCNC3, KCNE3, KCNIP4, KCNJ12, KCNK17, KCNMA1, KCNMB1, KCNMB4, KCTD8, KDM3A, KHDC3L, KHDRBS3, KHNYN, KIF18A, KIF1B, KIF5A, KLB, KLHDC8A, KLHDC9, KLHL17, KLK12, KLK14, KLK2, KLK9, KLKB1, KLRD1, KLRG1, KMO, KMT5C, KNOP1, KPNA7, KRABD3, KRI1, KRT12, KRT2, KRT20, KRT24, KRT31, KRT40, KRT71, KRT84, KRTAP3-1, KRTAP4-1, KYAT3, L3HYPDH, L3MBTL1, L3MBTL3, LAMB3, LAMTOR5, LATS2, LAYN, LBHD1, LCE1B, LCE1E, LCE5A, LCE6A, LCN12, LDLR, LDLRAD4, LEKR1, LFNG, LGALS2, LGALS7, LGALS7B, LGALS9B, LHFPL2, LHX6, LILRA2, LILRB1, LIMCH1, LIMS2, LIN28A, LIPM, LKAAEAR1, LLGL1, LLGL2, LMCD1, LMF1, LMO3, LOC124900467, LONP1, LPA, LPCAT4, LRCH3, LRIT3, LRMDA, LRP1B, LRRC1, LRRC23, LRRC27, LRRC31, LRRC37A, LRRC37A2, LRRC43, LRRC53, LRRC70, LRRC74A, LRRCC1, LRRIQ3, LSMEM2, LSP1, LTBP1, LTK, LY75, LYZL4, MAB21L4, MAEL, MAFF, MAG, MAIP1, MANEA, MAP1LC3A, MAP1S, MAP3K9, MAP4, MAPK11, MAPK13, MAPK7, MAPK8IP2, MARCHF3, MARCHF5, MARS2, MARVELD1, MASP2, MAST1, MAST2, MCOLN2, MCOLN3, MCUR1, MDGA1, MED13, MED24, MED8, MEGF10, MEI4, MEIOSIN, MEPE, MERTK, MEST, METTL17, METTL21A, METTL27, METTL3, METTL4, MFAP3L, MFAP4, MFGE8, MGMT, MGST1, MGST3, MICA, MICB, MLC1, MLPH, MLX, MMP1, MMP24OS, MMP7, MMS22L, MNMIP1, MOBP, MOCOS, MPHOSPH6, MPPED2, MRC2, MRE11, MRM2, MROH1, MROH7, MRPL12, MRPL19, MRPL21, MRPL23, MRPL33, MRPL35, MRPL42, MRPL43, MRPS21, MRPS7, MS4A14, MS4A2, MS4A7, MSANTD2, MSMB, MSR1, MT1B, MT1G, MT2A, MTHFS, MTHFSD, MTIF3, MTMR2, MTMR3, MTO1, MTREX, MUC1, MUC20, MUC4, MUC5B, MUCL3, MVB12B, MYBPC1, MYCN, MYH14, MYLK4, MYMX, MYO10, MYO15A, MYO5A, MYO5B, MYOM1, MYOM2, MYRF, NAGK, NANS, NAP1L4, NAPEPLD, NAPRT, NAPSA, NAT2, NAV2, NBPF26, NBPF3, NBPF4, NBPF8, NCAPG2, NCF2, NDC80, NDE1, NDUFA3, NDUFAF5, NDUFAF7, NDUFB6, NDUFS2, NDUFV3, NECAP1, NEDD4L, NEK3, NEK4, NEK6, NELL2, NES, NEURL3, NFASC, NFKB1, NGFR, NIN, NIPAL1, NIPSNAP3A, NKAIN2, NKX1-2, NLE1, NLRC3, NME6, NMRK1, NNT, NOMO3, NOP14, NOP58, NOS1AP, NOXRED1, NPB, NPC1, NPFFR1, NPFFR2, NPIPB11, NPIPB12, NPIPB13, NPIPB2, NPIPB6, NPR1, NPTXR, NQO2, NRBP1, NRTN, NSA2, NSUN6, NT5C3B, NTMT1, NTRK3, NUB1, NUCB2, NUDT13, NUP107, NUP62, NUP88, NUTF2P4, NXNL2, OASL, ODAD4, ODF2L, OGDHL, OGFOD3, OGFRL1, OLFML3, OLIG1, OOSP2, OR1A2, OR2F1, OR2M3, OR2T5, OR51B2, OR51I2, OR56A4, OR5P3, OR6B2, OR7G3, ORMDL1, OSBPL5, OSBPL6, OTUB1, OTUD3, OVCA2, OXA1L, OXT, P2RX1, P2RY14, P3H2, PAAF1, PABPC1L, PADI1, PADI6, PALM3, PAMR1, PANX1, PARVB, PASK, PAX6, PAX8, PC, PCBP4, PCDHAC1, PCDHB13, PCDHB8, PCDHGA8, PCDHGC5, PCGF2, PCP2, PCSK6, PDAP1, PDCD5, PDCD6IP, PDE4C, PDE9A, PDGFB, PDRG1, PEPD, PEX11B, PEX11G, PEX6, PFKM, PFN3, PGD, PGLYRP4, PHGDH, PHLDB2, PI4KA, PIAS2, PIAS3, PIGH, PIGN, PIK3C2B, PILRA, PILRB, PINLYP, PIP5K1B, PIWIL2, PKD1L3, PKHD1L1, PKN1, PKN3, PKNOX1, PLA2G1B, PLA2G4E, PLA2R1, PLAAT1, PLCB1, PLCB2, PLCD3, PLCXD2, PLEC, PLEKHA4, PLEKHA5, PLEKHA6, PLEKHD1, PLGLB1, PLGRKT, PLIN1, PLOD2, PLTP, PM20D2, PNLIPRP1, PNMA8A, PNPLA7, POGLUT1, POLD2, POLD3, POLI, POLM, POLR1A, POLR1E, POLR2H, POLR2I, POMZP3, PON3, POTEI, POU5F1, PP2D1, PPA1, PPDPFL, PPFIA1, PPFIBP2, PPID, PPIL3, PPIP5K2, PPP1CB, PPP1R14B, PPP1R16B, PPP1R17, PPP1R1A, PPP4R3B, PPP4R4, PPP5C, PPWD1, PRDM12, PRDX2, PRKAA2, PRKAB1, PRKACA, PRKACB, PRKAR2A, PRKG1, PRKN, PROC, PRODH, PROM1, PRPF4, PRPH2, PRR35, PRR36, PRRG2, PRRT3, PRUNE2, PSAT1, PSCA, PSENEN, PSG4, PSG7, PSMB5, PSMB9, PSMC5, PSME1, PSORS1C1, PSPH, PSRC1, PTER, PTGER1, PTGR1, PTN, PTPN1, PTPN18, PTPRB, PTPRG, PTPRQ, PTRH1, PUS1, PUS10, PWP2, PYGL, PYROXD2, PZP, QDPR, QNG1, QTGAL, RAB11FIP1, RAB11FIP3, RAB14, RAB1A, RAB20, RAB3D, RAB3IL1, RAB6B, RABL2A, RAC1, RAD51C, RAPGEF1, RAPGEF3, RAPSN, RARRES2, RARS2, RASA4, RASGEF1B, RASGRF1, RASGRP3, RASIP1, RASL11B, RBL2, RBM44, RBM48, RBM6, RBP1, RBP7, RCAN2, RCAN3, RCC2, RCCD1, RD3, RDH5, REC8, REELD1, REEP1, RELL1, RESP18, REXO2, RFFL, RFPL2, RFPL4A, RFPL4AL1, RFTN2, RFX7, RGMA, RGPD8, RGS14, RGS17, RGS18, RGS19, RHCE, RHD, RIC1, RIMS4, RIOX2, RMDN1, RND2, RNF169, RNF214, RNF215, RNF222, RNF8, RNPEP, ROBO3, ROCK2, ROPN1B, RPAIN, RPL10L, RPL12, RPL22L1, RPN1, RPS26, RPS27, RPS27A, RPUSD2, RRBP1, RRP15, RTKN2, RTN4RL1, RTRAF, RUFY1, RUNDC1, RWDD1, RYR3, S100A12, S100A13, S100P, SAA2-SAA4, SAAL1, SACK1A, SACK1C, SALL3, SALL4, SAP25, SASH1, SAXO2, SBF2, SBK1, SCAMP5, SCAP, SCAPER, SCGB1A1, SCIN, SCN4B, SCN5A, SCPEP1, SCRN2, SDC2, SEC14L2, SEC14L5, SEC31B, SELENBP1, SELENOW, SEMA4A, SEMA5A, SEPTIN3, SERHL2, SERINC2, SERPINA9, SERPINB10, SERPINB11, SERPINB3, SERPINB5, SERPIND1, SERPINE1, SERPINF2, SETD9, SFPQ, SFTA2, SFTPD, SFXN4, SGK2, SGSM3, SGTB, SH3BGR, SH3BP1, SH3BP5, SH3GL3, SH3GLB2, SH3YL1, SHC2, SHC3, SHF, SHLD3, SIGLEC11, SIGLEC12, SIGLEC16, SIGLEC9, SIGMAR1, SIM1, SINHCAF, SIRAL2, SIRPA, SIRPB1, SIRPB2, SIX1, SKI, SLA, SLC12A1, SLC13A3, SLC13A4, SLC16A10, SLC16A11, SLC16A14, SLC16A4, SLC16A6, SLC17A9, SLC18A1, SLC18B1, SLC22A1, SLC22A10, SLC22A16, SLC22A17, SLC22A31, SLC23A1, SLC25A1, SLC25A41, SLC25A51, SLC26A1, SLC26A4, SLC26A7, SLC28A2, SLC28A3, SLC2A10, SLC2A13, SLC2A4, SLC2A9, SLC31A2, SLC34A2, SLC35E4, SLC35F2, SLC35G2, SLC36A1, SLC39A10, SLC39A3, SLC43A2, SLC44A3, SLC44A5, SLC45A4, SLC46A1, SLC46A2, SLC46A3, SLC49A3, SLC4A10, SLC5A12, SLC5A7, SLC5A8, SLC5A9, SLC66A2, SLC6A15, SLC7A11, SLC9A8, SLC9C2, SLCO6A1, SLF1, SLFN12, SLIT2, SLURP1, SMAP1, SMARCE1, SMC1B, SMC6, SMCO1, SMIM31, SMIM36, SMKR1, SMN1, SMPD2, SMPDL3B, SMR3A, SMR3B, SMTNL1, SMURF1, SNRNP25, SNTB1, SNX16, SNX25, SNX32, SOHLH2, SORCS2, SORD, SOX18, SP6, SPACA6, SPAG1, SPAG4, SPAG8, SPARCL1, SPATA20, SPATA32, SPATA7, SPATC1L, SPDL1, SPG7, SPINK1, SPINK14, SPINK5, SPINK6, SPINK8, SPIRE2, SPMIP10, SPNS3, SPON2, SPPL2A, SPRED2, SPRING1, SPSB2, SPTBN5, SPX, SQLE, SRD5A2, SREBF1, SRGAP3, SRRM5, SRRT, SRSF12, SSH1, ST3GAL3, ST6GALNAC1, ST8SIA4, STAT5B, STEAP1, STEAP2, STK31, STOML1, STRA6, STRC, STX10, STXBP2, SUCLG2, SULT1A1, SULT1A2, SURF1, SURF6, SVIL, SVOP, SYDE2, SYN2, SYN3, SYNE1, SYNGR2, SYNGR4, SYT3, TACR1, TACSTD2, TADA2A, TAF11L13, TAF1B, TAF4B, TAFA5, TAL2, TAMM41, TAP2, TAPBPL, TARM1, TAS2R19, TAT, TATDN2, TBC1D10C, TBC1D22B, TBC1D3L, TBC1D4, TBCK, TBR1, TBX1, TBX15, TBX4, TCERG1L, TCF7, TCIRG1, TCTN2, TDRD5, TESC, TF, TFPI, TFPT, TGFBR3, TGM5, THAP4, THEM4, THNSL2, THSD4, THUMPD2, TICRR, TIMELESS, TIMM10, TIMM22, TIMP3, TKT, TLCD2, TM2D3, TM4SF18, TM7SF3, TMBIM4, TMED9, TMEFF1, TMEFF2, TMEM106A, TMEM121, TMEM156, TMEM163, TMEM167A, TMEM171, TMEM176A, TMEM178B, TMEM179B, TMEM186, TMEM190, TMEM220, TMEM245, TMEM38B, TMEM40, TMEM44, TMEM45A, TMEM63C, TMEM80, TMPRSS11F, TMPRSS13, TNFAIP6, TNFRSF18, TNFSF10, TNFSF12, TNFSF12-TNFSF13, TNIK, TNNI1, TNNI2, TOLLIP, TOP1MT, TOX, TPD52L3, TPM2, TRAF3IP3, TRAPPC2L, TRAPPC4, TREH, TREM1, TRIM10, TRIM31, TRIM37, TRIM4, TRIM63, TRIM74, TRIM8, TRIO, TRIP6, TRMT9B, TRPC6, TRPV1, TSG101, TSPAN10, TSPAN12, TSPAN15, TSPAN32, TSPAN8, TTC12, TTC21A, TTC21B, TTC27, TTC39B, TTC7B, TTK, TTPA, TTYH2, TUBAL3, TUBD1, TULP2, TUSC3, TYMP, TYW1, TYW1B, U2AF1L4, UAP1, UBA6, UBA7, UBAP2, UBC, UBE2D3, UBE2U, UBE2V2, UBL7, UBTD1, UBXN7, UCHL3, UFC1, UGT1A10, UGT1A6, UGT2B10, UGT2B28, UGT2B7, UGT3A2, ULBP3, ULK4, UMAD1, UNC13D, UNKL, UPK3B, UQCC6, URGCP-MRPS24, UROC1, USP17L2, USP35, USP6, VAMP5, VARS2, VAV2, VAX2, VCAN, VMAC, VNN2, VPS13C, VPS8, VRK3, VSX1, VWA3B, VWDE, VXN, WASF1, WASF3, WASHC1, WDR25, WDR27, WDR5, WDR53, WDR6, WDR72, WDR88, WDR97, WDSUB1, WFDC3, WFDC6, WIF1, WIPI1, WNK2, WNT8B, WRN, WWOX, XBP1, XKR6, XKR9, XPO4, XRN1, XRN2, XRRA1, YBEY, YBX2, YIPF2, YY1, ZAN, ZBTB24, ZBTB3, ZC3H12C, ZC3H3, ZCWPW1, ZDHHC19, ZDHHC24, ZFAND2A, ZFP14, ZFP28, ZFP37, ZFP57, ZFYVE1, ZFYVE27, ZG16B, ZHX1, ZNF100, ZNF124, ZNF142, ZNF155, ZNF17, ZNF229, ZNF260, ZNF266, ZNF280D, ZNF317, ZNF335, ZNF34, ZNF354B, ZNF365, ZNF429, ZNF439, ZNF470, ZNF471, ZNF506, ZNF519, ZNF525, ZNF526, ZNF528, ZNF534, ZNF593, ZNF608, ZNF611, ZNF626, ZNF676, ZNF684, ZNF714, ZNF718, ZNF783, ZNF846, ZNF852, ZNFX1, ZNG1A, ZNHIT6, ZP3, ZSCAN23, ZWINT, ZYX
